Paper: PMC9056682
Source: Rummagene, which extracts columns of genes from supplementary tables. Genes are given as human symbols even where the study used another organism, and not in the table's order.

Column: RA-010-D0RA05548D.nxml--Unnamed_3
Genes (5): C2 C3 C4A C5 C6
